Paper: PMC9889787
Gene lists read by software from the paper's tables and supplementary files (Rummagene). Names were converted to human gene symbols, whatever the organism studied; row order is not kept.

Column: 41598_2023_Article_28822.nxml--Gene_name
Caption: using the RNeasy Mini kit (Qiagen). Skin models were lysed in RLT buffer containing **1**  Primer sequences and purchased primer setsForwardDEFB4DSG1IL1BLCN2NELL2S100A7ACTBCA2CCL26CLDN1CXCL8FASFLGIVLLORPI3TJP1
Genes (5): NELL2, LCN2, IL1B, DSG1, S100A7
